Source: Rummagene, which extracts columns of genes from supplementary tables. Genes are given as human symbols even where the study used another organism, and not in the table's order.

Genes (5): CD36, GP2, GP5, GP6, GTPBP1
Column: 12913_2021_Article_6664.nxml--Unnamed_0
Caption: two half day courses, so we included 8 participants (Description of participating PCPs: Table **4**)  Description of participating PCPsGP1GP2GP3GP4GP5GP6GP7GP8

Paper: PMC8245274
